Paper: PMC8616761 (part 1 of 2)
Source: Rummagene, which extracts columns of genes from supplementary tables. Genes are given as human symbols even where the study used another organism, and not in the table's order.

Column: 41391_2021_364_MOESM6_ESM.xlsx-Table_S1A-Single_Cell_RNA-Seq
Caption: epithelial cell populations in comparison to the rest epithelial and non-epithelial cells (Supplementary Table S**1A**)  Supplementary Table 1
Genes (525): RNF213, BPIFB1, NCOA5, FIBCD1, ZNF583, SEC22C, ALDH1A3, PAQR8, CCDC126, HMGCS1, PTPN22, NOVA1, DDC, DBI, LYL1, COQ10A, CHGA, RBP1, GREB1, LRFN3, CALCA, SLC44A4, SLC39A6, MEGF6, BBS2, DEGS2, UCHL1, PPP3CA, IFT172, DGCR2, LFNG, NBPF1, ENTPD8, MIDN, SAA1, FOXM1, PDE5A, ZDHHC17, MICAL1, CBX7, CAV1, S100A6, DUSP5, FGF12, NUCLEOLIN, ERBB4, AGR2, MAL, CIB1, RIMKLA, GPX2, RANBP1, ZNF181, ZFP36L1, KLHL42, FAM3D, MYO1F, PDCD5, FOXO3, HOXB8, TUBB4B, HOXA13, CEACAM6, DST, SH3BGR, RGCC, TRMT1L, ERICH3, TAB1, RAB27B, SENP7, SOX2, ARHGAP18, HHEX, RTL8B, PKIB, ID1, CNTLN, RBFOX1, CEACAM5, HSPA1B, ANK2, KSR2, TUBB2B, SFXN3, LCP1, KBTBD3, TAGLN3, RIMS2, ZNF283, TMEM178B, SGMS2, MEGF9, B3GALT2, KRT13, ARHGEF9, SCG2, KCNJ2, MAP2K6, MPC2, SERPINB1, TIRAP, HOXB9, C1QTNF1, HYKK, KCNJ6, AOC1, HSPA1A, DNAJC6, ADGRF1, CHN1, NANOS3, ZNF585A, MERTK, CAVIN3, EDEM2, TMEM53, SYT7, PHGR1, NPM1, KRT14, CCDC184, DEFB1, UCP2, TRIM46, TRIM36, SAXO2, ASTE1, PDGFD, LMO7, CP, CAVIN1, AKR1C2, DEPDC4, NEURL1, PECR, ERC2, LMX1B, KLHDC9, SORCS1, IZUMO4, RCBTB1, SRM, MGAT5, FEV, NAA40, EMP1, MUC3A, BAIAP3, PIH1D2, FOXA2, SERPINI1, QPCT, MAOB, DHRS7, KLK12, MMP7, PEG10, PCSK1N, SLITRK6, TMEM165, SHANK3, TMEM176B, ATP1B1, SNAP25, KIF1A, APOBEC3A, FBXL16, ZNF599, RDH11, TSPAN8, PKIG, C12orf56, NCOA7, LRRC61, BRD3OS, KPNA5, C2CD4B, CACNA1A, SMIM14, SCCPDH, NAMPT, KLK4, MAPRE2, RETREG1, HBEGF, SEC11C, MRTFB, NLGN4X, GDF15, ATP1B3, ZNF519, ESPN, LY6H, SLC38A11, EID2B, ELOVL5, CLDN4, TMPRSS2, LCN2, VGF, NELL1, THSD1, SPINK1, ACP3, BEX1, VWDE, PRMT1, HEPACAM2, DNER, TMEM170B, DEMA1, VMP1, SPAG6, STMN2, DPYSL3, GOLGA7B, B9D2, MORN4, AGR3, UBR4, TMEM61, SOD2, RAB6B, TMEM176A, BMERB1, GGH, H2AC6, STMN1, WDR7, FGF14, FSD2, WFDC2, PLPP1, RGS4, CCDC34, CLCN4, WDR49, GLUL, AMPH, HOXB3, UQCRQ, IL6ST, NRCAM, SYP, ZBED8L, KLK3, SEPSECS, SDCBP2, SRD5A3, GRP, PTPRN, KCNH6, DNAJC12, LPCAT4, TSC22D1, TRPC1, EMILIN2, S100A2, WDR76, SCGB3A1, TMEM178A, SMYD3, SH3BP4, MAPK8IP2, FAM131C, QDPR, STAT3, VEGFB, CUTC, CCDC181, KBTBD7, MEAF6, SGCE, DUOXA2, ALG10B, ILDR1, FMNL3, EAF2, CFAP300, CXXC4, SELENOM, MAP7D2, CELF4, SYT13, RAB30, TSPAN13, SHISA9, ENO1, CEP162, TEF, IDH2, ARHGAP24, NELL2, MSMB, SRSF3, KRT20, ADGRV1, CLDN1, B4GALNT4, WTAP, ASCL1, PHYHIPL, IL1R1, ALKAL2, RPS27L, NPPA, KIF3C, BBS10, ST18, DHRS9, MUC5AC, DYNC1I1, PPDPF, FABP5, TPPP, PROX1, GRIN3A, LRRN3, PLAC8, HCLS1, RIPPLY2, LANCL1, NOMO2, MAP9, DGKQ, KLK2, HES6, LINGO2, FANCF, HEY1, NIPSNAP3A, PSIP1, ANKRD36C, TMC5, FAM131B, BABAM2, FAM171B, USP6, SLPI, PSD, CYB561D1, NKAIN3, EEF1B2, LAYN, GPR27, UBR7, ST6GAL1, PLA2G2A, DNALI1, QRFP, RIMBP2, DACH1, TUBG2, GLT8D1, DOP1A, FKBP6, BEX3, OLFM4, CADM1, ATP1A1, SYN1, SCG3, CRMP1, TECPR1, PA2G4, PCSK2, SLC35D3, HILPDA, PTPDC1, DSC2, ZG16B, MT1G, DBNDD1, CA9, TOX, SDHAF2, TXNDC15, ZFP14, SCGN, RAB26, PTMS, PCP4, ZNF250, ENO2, GGT7, LDLRAD4, SNRPD1, GALR1, ZFP36, KRT7, FCGBP, TMEM25, CACNA1H, VSIG2, ANKRD35, RAN, TIGD1, SAA2, GP2, KLHL25, THEMIS2, CLDN3, PAX5, GTF3C1, GLG1, PLEKHB1, PI3, PRUNE2, CEP112, CADPS, ANK1, PSCA, KRT5, RIIAD1, PTPRD, TXNIP, TPD52, PRR36, PCLO, MYEF2, LETM2, ZNF318, CHGB, CDK5R2, ZNF174, SLC7A14, RET, GNPDA2, ELL2, ERRFI1, CFAP91, TAAR1, SCG5, INA, RND1, SOCS2, DTNA, CXCL6, FSTL4, SRPK3, PDZK1IP1, GLRX, CST1, CAMK2B, TSPAN15, RCOR3, SQOR, TCEA2, GZF1, RHOV, CCDC85B, KRT17, SIGLEC10, MED25, TRERF1, BIRC3, HOXB6, ZACN, SLC25A37, UFSP1, KRT6A, HOXD10, PNRC1, TCF19, WDR19, HLTF, CEMIP, GTF3C3, MCF2L, CLDND2, KCNH3, TGM3, SAXO6, HOXA11, ACYP1, SEMA4B, ELAVL4, KRT23, SERPINB3, KRT15, ARX, PIGR, TSHZ2, SNRPN, GABRB3, SARAF, MT1F, SYT1, ZSCAN31, EID1, CEP126, SLC1A4, GALR2, NICOL1, SSX2IP, TPH1, RDH10, DNAJC27, NRXN1, EPHB4, PIP4P2, IRAK1BP1, ENTREP1, SCRG1, SNCG, SLC4A3, MS4A8, NEBL, MAP1A, TMEM250, DRC3, CAV2, FAM167A, PIP5K1B, EFR3B, VPS8, FNIP2, ZNF415, ZNF473, IGFBP3, FUT1, SLC26A4, LTF, NLRP1

Column: 41391_2021_364_MOESM6_ESM.xlsx-Table_S1B-Bulk_RNA-Seq
Caption: epithelial cell populations in comparison to the rest epithelial and non-epithelial cells (Supplementary Table S**1A**)  Supplementary Table 1
Genes (1179): TNFRSF21, SBK1, ERBB3, NDRG4, MME, LIPH, ADM2, BANK1, DENND1C, HOMER2, SMPDL3B, SYNE4, IFNLR1, CRYBG2, IL17RE, SCNN1G, SEC11C, MARVELD3, CAPN1, MS4A8, PLA2G7, ADRB1, CRB3, PERP, MAPK8IP2, SYTL1, CA12, TGM4, STEAP3, CPNE4, RIMS2, CDCP1, SNX10, ADGRF4, DTX2, GTF3C6, PPP2R2C, DKK4, CAPS, SYT13, SACK1E, ZNF488, KRTAP13-2, SLC44A4, ARL14, ELOVL2, PADI3, CCDC60, KRT6C, KRT23, CXADR, RSPH4A, ASPHD1, RIC3, SMIM14, SACK1H, MUC13, LY6D, POU2AF1, RAB25, CHST9, FASN, ICA1, AGA, SIDT1, TC2N, SOWAHB, ESRP2, SERHL2, WNT7B, ATP6V0E2, GMPR, ANKRD18A, ANXA8, DEFB1, SIAE, KRT16, OR51E1, CLDN8, SACK1B, NXPE2, AQP2, LGR6, PRSS22, LRRC9, MAP3K9, NAAA, MPZL3, CLDN3, LPAR2, C22orf42, AGL, ACSM3, NOS1, FAM241B, SAMD10, BAIAP3, OAZ3, PADI1, APOBEC3B, KCNQ5, CRLS1, TACSTD2, EPS8L2, SH3BP1, FABP3, WNT10A, MARVELD2, NEFH, C15orf62, WNT7A, TMEM177, CCL20, PROM1, RGMA, STAP2, STEAP4, ANXA2, ZYG11A, GJB5, NIPAL3, IFNE, CRISP1, AZGP1, OVCH2, CLDN10, FGFR2, SORL1, PKP2, LPAR3, GJB3, ALOX12B, MT1M, DAPK2, STIL, RFPL2, DTNB, ATP2C2, GGT6, TSPAN1, MLPH, AUH, MARCHF1, KCTD14, CP, TXNDC16, PLIN1, TFAP2A, RTN4RL1, SEMG1, ANXA1, GJB1, SH2D3A, ZMYND8, ACP3, TTC39A, PXMP4, COL4A6, SEMA4B, NEDD4L, PRR15, ABCA12, TMEM79, SFTPA2, TRPV4, FBP1, ADAM9, DENND1B, SOWAHA, SLC25A18, APOO, EXPH5, IGSF3, IL1B, RAB11FIP1, DSG2, PTPRF, EHF, MMP13, PPM1H, CNTNAP2, CORO2A, PI3, STK26, TLR2, STEAP1, COL9A2, SLC9A7, SYBU, FOXA1, LRRN4, NDUFV2, TRPM8, EGR4, NWD1, RIMKLA, AP1S3, FKBP1B, GRHL2, TMEM45B, ALDH1A3, PARD6B, UPK3A, ITGB6, CPAMD8, SLC28A3, CTSV, PTPRT, IRX4, SPINT2, PATJ, VNN2, TPMT, GPT2, TOM1L1, VGLL1, ALS2CL, RAB3IP, SPOCD1, AKR1C2, AOC1, KCNS3, UGT1A1, ASS1, CFTR, GRHL1, IQGAP2, STON2, HGD, DAPP1, CEACAM1, HSH2D, GALNT5, TRAPPC6A, BNIP5, EPHX3, CSTA, MYZAP, PAFAH1B3, CERS3, FOXN1, MYO5C, KCNQ1, CAPN8, IGSF9, EDARADD, KCNN4, SPINK6, SOX9, BMAL2, PKP3, TRIM14, FAAH2, PROM2, PNKD, MAP6D1, SRGAP3, PRAC1, WNK4, GYG2, MMP7, SLC23A1, PAH, TESMIN, ENOX1, B3GNT7, ANGPTL4, SNX22, GALNT3, SCGB3A1, INPP5J, ABCC5, GGT1, GSAP, ZBTB7C, UBE2C, CEL, ENPP3, CRACR2B, HOOK1, TGFA, POLB, BPIFB2, MYB, TSPAN8, LRRIQ1, ABAT, OVOL2, NXPH4, FUT3, PDE6B, TMPRSS11D, SLC39A2, ARHGAP28, TJP3, KLK4, GSTT2B, MAOA, UGT1A7, BEND4, GDE1, ANKRD20A1, ZNF217, ERICH5, CXCL16, VAV3, ARMC3, LSR, TRPV6, ANXA8L1, EGF, ZNF185, LOXL4, ITGB4, CRACR2A, ADAM8, CHGB, OVOL1, CACNB4, ATP9A, EDN2, MYO6, XDH, AGT, CHRNA2, SERPINB5, TMPRSS4, TNFSF10, LMAN1L, SLC6A14, PRR36, ARHGEF37, EML5, DSC2, VWA2, PIGR, RASSF7, NTF4, IL17RC, SPRR1A, ACER2, FAM81B, ZNF613, KCNH6, ANXA10, FCGBP, RNF39, DUSP14, ST14, PAEP, ARHGAP8, FHDC1, ADGRG6, ANPEP, TYMS, SPINT1, SORD, HMGCS2, SPINK1, DHCR24, YIPF1, FANK1, SLC9A2, IRF6, DST, RHBDL2, ANKEF1, TGM1, RSPH1, PLEKHG4B, PLPP6, CYP4F3, B3GNT3, ODAD1, FBN3, ABCC4, TENM1, ANO7, CLGN, CPE, ARHGEF16, SERPINA3, SLC37A2, SDR16C5, CMBL, H4C5, BCAS1, PFKFB2, TMEM220, KRT8, PDZK1IP1, TSPAN2, CLCA4, POTEH, PSD4, DUOXA1, TTC6, TFF1, TTC22, SYK, F2RL1, TLR5, RDH13, KLK11, CARD14, ARK2C, BSPRY, CLMB, FOXA2, CIB1, SKIDA1, ABHD2, ARX, ALOXE3, AMOT, TOX3, PGBD5, GPR37, ACSF2, MREG, ARFGEF3, HS3ST4, WFDC2, SLC5A1, GPD2, EBP, SLC14A1, RAB17, CYP4F11, VNN1, ALCAM, PATE1, FGL1, SH3GL2, ANKRD18B, PPL, STPG1, PDILT, CYP4F2, ERLIN2, HSD17B2, SAA2, PPP1R9A, KLF5, RASAL1, JAKMIP3, SERPINB13, ACOXL, TG, KCNJ11, TNFSF15, CHP2, HCAR3, KLK1, SEMA4G, APLN, RHOD, BICDL2, MPHOSPH6, PRSS3, PPP1R13L, MUC3A, RAP1GAP2, GOLM1, ESPN, DENND2C, ACADL, IRX5, SLC15A2, ELF3, CYP39A1, SLC26A5, TGM5, FGFBP1, TBX6, TBXAS1, LAMA3, AP3B2, REG4, PHKA1, LRRC26, CDS1, PIK3CB, BCL2L1, NR2E3, HJURP, NXPE4, HSBP1L1, CAPN14, GBP6, PLCD3, NUP210, CENPU, NALF2, ZG16B, SH3YL1, PPP1R1B, PHLDA3, LCN2, BAIAP2L1, HCAR2, LAMP3, FRMD4B, IDH1, CLDN1, PTER, S1PR5, CFAP100, HFE, RNF43, ARVCF, ELF5, IDH2, GPR87, CFAP90, CYP4F8, PODXL2, KRT6B, DSP, EMB, CTXN1, BIRC5, RASSF6, FMN1, MEAK7, STEAP2, C1orf74, AMN, RTP4, STYK1, CBS, APOBEC3F, PDE11A, NELL1, SOX21, SCGB1D2, NUDT12, DMBT1, RAB27B, CRISP3, H2AC8, H2BC18, FHIP1A, AQP4, CBR1, TDRKH, KCNC3, CPB1, MUC2, TMPRSS2, H3C6, PEBP4, REN, SPIRE2, ASTN2, TMEM40, C2orf72, MST1R, SYTL2, MYH14, MUC4, IL1RN, BNC1, TRIM17, IL17RB, UNC5D, EEF1A2, GPR158, POTEG, CDH3, DLGAP5, SLC2A1, PLA2G2A, SLC35A1, GCLC, RAB11FIP4, PLGRKT, SQOR, SPAG6, PARP3, CPA6, TMEM254, SEMG2, CLDN12, SOX15, CARD11, LYN, KRT17, PPM1E, BPIFB1, SLC6A11, CLCA2, ARHGEF28, LRRC20, DCDC2, SULT2B1, CXCL11, C1QL3, PSTPIP2, NSUN7, SLC67A2, ANKRD36C, PRSS16, ACSL1, PHLDA2, UPK1B, DLK2, GNA15, MICAL2, GRB7, C9orf152, GATA3, TPD52, NUDT16L1, KDM1B, SHTN1, CDCA7L, UPK1A, SPATC1L, SH2D4A, AP1M2, ERN2, ANXA3, GPRIN2, PAX9, TCEA3, RAD51AP2, SH3BP4, FSTL4, DLG3, RPS6KA1, MT1E, IFFO2, AFG1L, MDFI, VWDE, CDK18, SP8, HSD11B2, BIK, GIPC1, KCNC2, TMEM237, TMC5, APOBEC3A, FYB2, AJUBA, PLEK2, EPB41L4B, MALL, S100A14, TSPAN6, HMGB3, GALNT7, SBSN, ARHGAP30, CARMIL3, PPP1R14C, BICDL1, TMPRSS11A, ANKRD22, EPN3, RAET1L, ELAPOR1, CD38, TCN1, PKP1, SLC2A12, RHPN2, HOXB13, ALOX15B, DLEC1, SUSD4, FA2H, AGR2, CXCL17, ARHGEF5, RFLNA, HOOK2, TF, IRF5, ACSM1, WDR72, FBXO32, KIF12, LRRC4, SLC26A4, RAB3B, DUOX1, SHANK2, KRT4, BHLHA15, FGFR3, CD177, LYPD6B, EVPL, MET, OASL, PLAU, CAMSAP3, CLDN4, GP2, BUB1, SACK1A, PCDH7, ZNF165, GSKIP, ACOT11, VIPR1, TRIM58, LARGE2, SLC13A3, SLITRK6, HSD17B6, TSPAN15, GPX2, ENTPD5, PEX11A, PLEKHH1, TMEM178B, INA, TMEM121B, GOLT1A, FOXA3, SEZ6L2, CHST6, PLEKHG6, GPR160, RNF223, CCDC68, SFN, DHRS7, DGAT2, TMEM238L, FOXE1, CROT, NOS2, HAS3, LTF, CYP3A5, WNK2, IL18, PLA2G4F, NEO1, WWC1, TRIM29, CD24, REEP6, OAS1, MISP, SAPCD2, STXBP2, PRSS8, CDKN2A, FAM135A, SLC9A9, SLC34A2, ALDH3A2, TNFRSF19, SLC35A3, MIPEP, TMEM125, TBC1D3E, SLC16A5, SC5D, CHGA, FUCA1, TLCD4, SERINC2, ERRFI1, NCAPH, FAAH, RASEF, PITX1, DRC1, MACC1, ALDH7A1, PLA2G12A, LLGL2, MYO5B, OLFM4, GNG4, CTSH, DHRS9, DHRS13, TFCP2L1, DOP1B, VAMP8, SLC37A1, CLUL1, IL20, FAM3B, NT5DC1, GOLGA6L9, USP54, NDFIP2, SYT9, COXFA4L3, SDC1, GRAMD2A, RIPK4, TTC9, H2BC26, TIMCC, TMEM238, DPP4, MYBPC1, HPDL, VTCN1, ANO9, F11R, SIM2, JUP, CELSR2, BCL2L14, GDPGP1, NCMAP, NAT1, KRT6A, MB, BARX2, SERPINB3, TOP6BL, GABRB3, PRIM2, DSG3, ERBB2, TMEM14B, RECQL4, AKR1B10, PAK6, ABO, CWH43, CEACAM6, SLPI, PARP4, SCP2, RTKN2, KRTCAP3, CENPH, SPTSSB, PRKCZ, ALDH5A1, ERC2, GALNT14, MSLN, FFAR2, CDH26, CTNND2, CREB3L4, CEACAM7, KLC3, SECTM1, BCL11A, CHMP4C, CBLC, SLC52A3, TP63, EPHA2, NRG2, OR51E2, MEAF6, OCIAD2, TTC8, RCAN3, DMRTA1, MAB21L4, PLCH2, TINCR, SLC35F3, CYB561, CDC50B, CNTN3, SERPINB11, ABHD11, FGD2, MUC12, EPCAM, IL2RB, RNF144B, CST1, CYP2S1, CFAP69, S100A2, CYP4F12, CA9, IKZF2, LAMC2, EPS8L1, MESP1, MAB21L3, KRT19, PLAAT2, C6orf132, CAPG, GLB1L3, SHROOM3, CAPN13, PIP, GSTA1, H4C8, CFAP157, DUOX2, ACADSB, CRYM, NEDD1, HES2, ABHD17C, HMGCS1, PTPRH, PLS1, DNAH5, MKI67, LMO7, PHGDH, KIF1A, EPHA1, ASCL2, COBL, S100P, CDKN1C, DNAH11, TMC1, ESRP1, DNAH14, ELMO3, BNIPL, CD47, KPNA7, KCNK6, B4GALNT3, KRT15, BLNK, LAD1, CRABP2, GABRG3, KCNH8, NSG1, BATF, SLC4A4, SYNGR3, AP1S1, DUOXA2, GDA, PGC, GJB4, AQP3, MAL2, SLC18A2, CCDC74B, KNL1, TRAF3IP3, SCNN1A, CDC42BPG, SLC30A4, IL36RN, CRISPLD1, JAKMIP1, MT1X, SACK1F, TUSC3, PRSS21, ST6GALNAC1, FAM24B, TMEM102, GALNT17, FOLH1, DENND2D, KISS1, RTN1, KLK2, C5orf63, FUT9, TMPRSS13, GBP3, LANCL3, SPINK2, VANGL1, ZMYND15, SYT17, RNF128, CGN, CLDN16, BMPR1B, FERMT1, MT1F, BTC, DNALI1, HR, IL20RA, SNPH, TBL1Y, KRT18, PLPP2, CNNM1, PXMP2, TM7SF3, KRT80, PRR15L, CYP24A1, COL17A1, SCGB1A1, CCPG1, COL22A1, RORC, SLC39A6, TNK1, VSTM2L, SLC29A2, WFDC3, KRT5, DNAJC12, RDH11, CKMT1A, SH3RF2, VSNL1, SYT7, SLC29A4, RAP1GAP, FAM3D, MNMIP1, ABTB3, DKK1, ITGA3, KRT7, EPHX2, EPPK1, CHDH, ABCC3, PADI2, RHOV, RBM47, PAQR4, SLC16A9, REEP4, SERPINB7, RAPGEFL1, NCEH1, AFF3, TGM3, NHSL3, FRK, CEACAM5, PTPN6, CITED1, SLC27A2, FXYD3, ERMP1, SERPINB2, TNS4, APOL4, SMIM31, ABCA4, ADGRF1, TLCD1, KRT14, IQGAP3, LYPD6, IHH, UNC80, CUX2, SERPINA1, VILL, ABHD3, CDHR1, KDF1, CACNG4, KRT13, TRAFD1, NUPR2, MUC20, OCLN, PLEKHS1, LMTK3, MUC5B, STK39, GNMT, MOGAT2, HNF4G, FLRT3, TPH1, TMEM92, ADGRV1, LYPD3, MSMB, SCGN, NTN4, MT1G, GRIN1, ST6GAL1, LAMB3, ROGDI, HPN, SPTBN2, RLN1, IL1A, CHRM1, ERICH3, CIMAP3, WIF1, SGPP2, SDR42E1, LUZP2, DPYS, SLC60A1, DBNDD1, SHH, KLHL31, THSD7B, GRHL3, RAC3, UGT1A6, TCTA, SPDEF, HADH, PTPRN2, NECTIN4, FAXC, MAP7, ZBTB42, TFF3, LCP1, EFNB3, KLK3, TSTD1, PTPN3, DMKN, LYZ, DNAH7, GREB1, ESRRG, STBD1, TM7SF2, SLC1A3, USP43, SERPINB4, SLC4A11, EYA2, PHKG2, FUT2, CXCR6, SLC39A4, GDF15, FAT2, SLC45A3, ARHGEF38, DEF6, CDH1, ZNF229, ALDH3A1, C19orf33, TMEM154, PGAP4, MT1H, SDCBP2, FAM110C, SLC2A5, ZNF750, ACP5, NPY, H2BC5, DSC3, ORM2, C1orf210, KLK10, PIGB, HID1, NKX1-2, SCNN1B, SLC15A1, CASP14, CARTPT, INAVA, C1orf116, ENPP5, RNASE7, POF1B, CLDN7, PNPLA7

Column: 41391_2021_364_MOESM6_ESM.xlsx-Table_S1C-Merged_List
Caption: epithelial cell populations in comparison to the rest epithelial and non-epithelial cells (Supplementary Table S**1A**)  Supplementary Table 1
Genes (1587): ANKRD20A1, ZNF181, UQCRQ, PNKD, ZNF185, KCNJ2, UPK1B, LOXL4, RHBDL2, CAMSAP3, MACC1, FAM24B, ASCL1, ARVCF, LAMC2, MYO5B, ANK1, NXPH4, AUH, RIC3, FAAH, SDC1, INA, GSKIP, SPINK2, TACSTD2, LANCL3, ZNF165, SYN1, PDE6B, ADGRF1, SFXN3, STYK1, PLEKHG4B, NRCAM, FERMT1, SEMG2, RDH10, SMPDL3B, CFTR, SLC29A2, H2AC6, KLK12, RASSF6, GDF15, IRX4, NEO1, PTPRN, TENM1, MAL, NUP210, APOBEC3F, CYB561, CXXC4, RET, NXPE4, FHIP1A, SCG5, PROM1, H4C5, IL1RN, SYTL2, KRT17, JAKMIP1, C9orf152, LUZP2, FKBP1B, KRT23, RNF223, VIPR1, MPZL3, SOD2, TMPRSS4, ZNF473, HOXB6, FGF14, OASL, ST14, HNF4G, IL20RA, ASTN2, MYO1F, LAD1, THEMIS2, ALDH5A1, MT1H, LIPH, NXPE2, EMP1, B3GNT3, SFN, LETM2, CCDC74B, CLDN3, CHRM1, PLA2G7, SPATC1L, BNIPL, TUBB4B, TRIM46, ADAM8, WNK2, PLPP2, SLC15A1, KDM1B, CDCP1, VGLL1, IDH2, KPNA7, KIF12, EBP, ACSF2, CCDC181, SLC25A37, TSPAN6, NIPSNAP3A, CUX2, SPTSSB, MARCHF1, CRLS1, SLC29A4, GPR87, FAM135A, MUC12, S100A2, TSPAN13, SLC37A2, VSNL1, DPP4, STIL, ZMYND8, CCDC85B, SBSN, GOLT1A, LRRC26, SAMD10, HAS3, CCDC60, KLC3, BIRC3, YIPF1, BPIFB2, TNFRSF21, SEC22C, CACNA1H, ABCC3, SIGLEC10, GPR160, TRIM58, STEAP3, TNFRSF19, IQGAP2, CENPH, DLEC1, SBK1, FRK, CITED1, EEF1A2, PLA2G2A, HFE, ADRB1, SYT7, AFF3, CYP4F12, KLK3, SCG3, RTKN2, PNPLA7, NUDT12, RHOV, SOX21, FXYD3, IFT172, MYB, ZACN, GRAMD2A, BAIAP2L1, HCAR2, SYT9, CBR1, SDR16C5, GGH, TAAR1, PLAC8, NOVA1, LDLRAD4, IRF5, SAXO6, CAPN13, ACOXL, SLC13A3, TMEM154, PIGB, MIDN, SLC1A3, SYK, KRT15, HSBP1L1, TMPRSS13, S100A14, TOX3, ANXA3, DHCR24, LANCL1, KCNH3, EEF1B2, PLEKHG6, DST, HYKK, DHRS13, KLK2, FAM167A, CWH43, GALNT7, LTF, FAM81B, CXCR6, SGCE, RIMS2, GRB7, FAM131C, MORN4, ZNF229, SLPI, MT1E, POF1B, EDN2, ADGRG6, GPR37, CAPN1, PHLDA2, NDFIP2, VTCN1, SERINC2, GATA3, OR51E2, COL4A6, ABHD11, LAMA3, ASPHD1, TNFSF15, SELENOM, BRD3OS, ANO7, KRT13, GJB5, GREB1, CPE, SLC45A3, CLMB, B9D2, PAQR4, LRRN4, TPPP, MME, DENND2C, S100P, H2BC5, TRIM36, NCMAP, PTPRF, TF, TGFA, DNAH11, MRTFB, CHP2, PAEP, ZNF488, PROX1, TXNIP, FBP1, POLB, CP, SCNN1G, ZFP36, BNC1, SLC7A14, SLC2A5, WFDC3, MMP13, APLN, ELL2, TM7SF3, TLR2, PSTPIP2, LARGE2, SRD5A3, PSD, KRT20, AP1S3, SYT1, DUSP14, NKX1-2, TAGLN3, GOLM1, SPOCD1, MPC2, HSD11B2, CFAP90, F11R, GPRIN2, LLGL2, APOBEC3A, RAET1L, F2RL1, EDARADD, OVOL1, PLAU, ZNF750, CACNG4, SMIM14, IFNE, PATE1, MYH14, NPY, ATP2C2, AQP4, HHEX, LAYN, RGMA, GSTA1, TRAPPC6A, PXMP2, ESPN, TNK1, PFKFB2, ACSL1, SOX15, ZNF217, SLC26A4, ANK2, TMEM79, RETREG1, MST1R, KCNQ1, NCOA5, GRHL2, LINGO2, FOXE1, NIPAL3, C5orf63, TMEM176A, PKIB, SLC60A1, DEFB1, SDR42E1, TGM5, ZBTB7C, SCP2, SHROOM3, ZBTB42, BATF, FMN1, TUBG2, AKR1C2, RASAL1, TMEM102, BAIAP3, AKR1B10, CXCL17, PHGDH, LAMP3, GSAP, SDCBP2, PARD6B, IL20, DBNDD1, SLC6A11, SLC34A2, FGFR2, SARAF, TAB1, MNMIP1, ARHGEF38, CAV1, AGR2, SERHL2, DNAJC6, IZUMO4, PPM1H, CPB1, HOXB9, SECTM1, NCAPH, FEV, AMN, GTF3C1, PLEK2, LY6D, RORC, PRSS8, SENP7, ALDH1A3, KRT6A, CNTLN, POTEH, PHKG2, CBS, ARL14, SEMA4G, APOBEC3B, ADAM9, KCNS3, SHANK3, MAPRE2, PAX5, KLHL25, ATP6V0E2, CA12, DMBT1, KIF3C, LRRC61, LYL1, NALF2, BIRC5, CAPG, TTC22, IRX5, KSR2, SERPINA3, CFAP300, DTNA, FOXA2, CACNA1A, ACADL, TIRAP, IL1R1, ERN2, SLC5A1, ESRP2, SLC23A1, ACSM3, SPRR1A, CLDN16, RAB27B, ZFP14, ABAT, CROT, SH2D4A, AFG1L, SCGB1D2, FUT9, ALS2CL, MUC5B, SLC39A2, HSPA1B, MESP1, NTN4, KLHL31, BICDL1, MEAK7, WDR19, SERPINB11, FBXO32, TSPAN1, MARVELD2, MYBPC1, PXMP4, TCEA3, SPTBN2, RDH11, OVCH2, MGAT5, CRB3, PKP1, TMEM45B, CRMP1, BBS10, TMEM14B, HMGCS1, FAT2, CELF4, SERPINB13, ERICH3, DSC3, SORD, ENOX1, MSLN, TBC1D3E, TSPAN8, FSTL4, CLDN12, HID1, TPH1, PSIP1, PRR15L, RAD51AP2, CHST9, LRRC9, PLCD3, SEC11C, KRT4, EID2B, ERBB4, QRFP, NELL1, CHRNA2, SLC28A3, CLGN, KPNA5, RAP1GAP, SACK1B, CKMT1A, IKZF2, HS3ST4, WIF1, COXFA4L3, SACK1A, MMP7, OCLN, FASN, ANPEP, SAA2, HOXB8, SAXO2, PCP4, CARD14, XDH, CDKN1C, TEF, NLGN4X, S1PR5, TYMS, ACER2, PCSK2, HOOK2, SLC1A4, WNT7B, SPIRE2, LRFN3, SOX2, DGAT2, PCDH7, CSTA, SH3BP4, GNMT, CDCA7L, ABCC5, SFTPA2, PPP1R9A, RGCC, TCN1, OAZ3, TMPRSS11D, CYP2S1, GRP, DENND1C, TMEM237, WNT10A, CRACR2B, CTSH, RHPN2, SCNN1A, ITGB6, ZNF613, PLA2G12A, ASS1, HBEGF, SLC2A1, NICOL1, C2orf72, SSX2IP, C15orf62, STBD1, CHN1, FAM241B, LMAN1L, MERTK, STAP2, CDH3, EPCAM, BANK1, ZSCAN31, ABHD17C, ZNF318, PNRC1, RAB6B, ALOX15B, PHLDA3, SGPP2, SHH, CDC50B, PLAAT2, TIGD1, CYP39A1, SRGAP3, CCDC184, DEGS2, CD24, CLDN4, TLR5, ELAVL4, FUCA1, ERLIN2, DNAH7, TSPAN2, TFCP2L1, BEX1, OVOL2, NEURL1, PTPN22, SMIM31, LPCAT4, TMEM238, S100A6, PRSS3, ESRP1, DENND2D, CEACAM7, MIPEP, RPS6KA1, VWA2, PARP4, MICAL1, PPP3CA, TJP3, SLC44A4, UCHL1, ZNF283, HLTF, CYP24A1, SLC37A1, ZMYND15, C2CD4B, BCL2L1, HMGCS2, RNF43, ABHD3, POU2AF1, GDA, MUC2, SNX10, CYB561D1, DKK1, TPD52, SNRPD1, C1orf116, HR, FOXO3, TXNDC16, SACK1F, HOXA11, PAX9, GPT2, SCGB3A1, ZG16B, BCAS1, MOGAT2, JUP, KCTD14, FAM131B, ELOVL5, KRT8, SCCPDH, TBXAS1, GPD2, LCP1, PEG10, LPAR3, ARX, PKP3, HOXB13, ACP3, KRT6C, CLUL1, CA9, VANGL1, TMEM165, VWDE, RAP1GAP2, MKI67, HSH2D, HES6, BLNK, GOLGA6L9, SERPINB3, TOP6BL, PDGFD, WWC1, CMBL, KNL1, PTPRH, C1QTNF1, UBE2C, ARHGEF28, ABCC4, SULT2B1, SH3YL1, SCNN1B, GMPR, NEDD4L, CXCL11, SQOR, TRIM29, TMEM254, BICDL2, EFNB3, EPHB4, KLK10, BABAM2, MT1F, DMKN, HOMER2, MISP, KCNC2, SERPINB1, MAP9, PPP1R14C, TRERF1, GPR158, MED25, AZGP1, STEAP2, PODXL2, PPP2R2C, CLCA2, LY6H, IHH, B3GNT7, MALL, NEFH, FANK1, NDRG4, ELF3, TTC6, DHRS9, SYNE4, GALNT5, COBL, HGD, CYP4F11, ANXA10, PEBP4, SLC27A2, NUDT16L1, HSPA1A, ASTE1, KIF1A, CAMK2B, TRIM17, FUT2, PHKA1, GBP6, AJUBA, TGM4, ERBB3, KCNH6, TGM3, H2AC8, ARHGAP18, KCNC3, CARD11, RAC3, ROGDI, SHISA9, THSD1, ENO1, CHGB, SH3BGR, REG4, TNFSF10, GDPGP1, PIP4P2, APOO, AGA, TP63, SMYD3, ELAPOR1, SYBU, GTF3C3, GNPDA2, IFNLR1, BEX3, EHF, ALDH3A2, OLFM4, ZFP36L1, SYT13, NECTIN4, DCDC2, CYP4F3, LRRC20, CEL, FAXC, DEF6, NUCLEOLIN, ITGB4, FUT3, FUT1, NKAIN3, PCLO, PHYHIPL, DLG3, ELF5, RSPH1, H4C8, ATP1B1, PLEKHS1, NAMPT, CHST6, PTPRT, VNN2, TMEM25, RAB17, TMPRSS2, IL6ST, TMEM178B, WFDC2, COQ10A, CLDN1, EID1, SLC52A3, MYZAP, SLC35F3, ANKRD36C, LRRIQ1, SOWAHA, VAV3, HOXA13, ATP1A1, TCEA2, CDK5R2, AQP2, GALNT3, UFSP1, CEACAM1, ARHGEF37, CCL20, PAFAH1B3, SORCS1, TPMT, USP43, EPHA2, AMPH, RAB26, CEACAM5, MT1X, SACK1E, EPPK1, ENPP3, DACH1, DRC3, NT5DC1, ARHGAP28, BHLHA15, RIMKLA, DOP1A, C6orf132, TMEM176B, GJB4, FRMD4B, HSD17B6, PRAC1, BBS2, LYPD6, SERPINI1, FFAR2, ACSM1, OCIAD2, TMPRSS11A, TRAFD1, FOLH1, NPM1, STMN1, RFLNA, EGR4, SAPCD2, NSG1, GLUL, RIPK4, ABCA12, EFR3B, EML5, GABRB3, SLC9A2, UBR4, SLC38A11, MYEF2, SERPINB4, IL17RC, DAPK2, LYN, DEMA1, DUOXA2, PRUNE2, PIP, TMEM125, DHRS7, PIH1D2, EGF, ALG10B, CLCA4, FHDC1, DENND1B, RAB3B, ST6GALNAC1, NAT1, PRR36, TIMCC, PPP1R13L, PERP, VMP1, STK26, CD177, CBX7, PRSS21, KRT14, PPM1E, GLT8D1, SH3BP1, UCP2, UGT1A1, CASP14, RCAN3, LRRC4, GLRX, TMEM170B, SCRG1, HMGB3, REEP6, CEP126, FBXL16, TMC1, RTP4, UNC80, PTMS, NAAA, CARMIL3, MICAL2, BMPR1B, ERRFI1, MUC3A, NEBL, TECPR1, GYG2, RTN4RL1, TSPAN15, IL1B, PAQR8, BMERB1, AP1M2, CPA6, PLEKHH1, BCL11A, SRPK3, IGSF3, EPS8L2, DSG3, DNER, PLPP1, ACP5, ALDH7A1, PDE5A, RBFOX1, EAF2, SLC39A4, NCOA7, GPX2, TCTA, CFAP157, ID1, ILDR1, EYA2, GPR27, SP8, ANXA8L1, KCNN4, CXADR, CORO2A, DNAH5, FLRT3, DTX2, RAPGEFL1, TMEM177, SYP, ALOXE3, JAKMIP3, FGFBP1, PHGR1, SERPINA1, TRPM8, EPHA1, RNF39, CLCN4, CDK18, STEAP4, BEND4, FOXA1, ARHGAP24, PDE11A, ZNF519, GLG1, UPK3A, FOXM1, DLGAP5, IL1A, IL36RN, KLK11, SOCS2, NRG2, THSD7B, REN, SOX9, NRXN1, CCDC68, REEP4, MARVELD3, WNK4, CEP112, SLC67A2, HPN, PDZK1IP1, ZDHHC17, GRHL1, TUSC3, PRKCZ, MAP6D1, SCGN, SCGB1A1, PADI1, CRABP2, GIPC1, SERPINB5, KRT7, SLC16A9, TBX6, SYNGR3, CAPN8, WNT7A, POTEG, DMRTA1, MEAF6, AGT, TRAF3IP3, FAM171B, VSIG2, GJB3, EPN3, MCF2L, IL17RB, ASCL2, SYT17, RIIAD1, CCPG1, ALKAL2, NEDD1, EMB, MYO6, RBP1, DNALI1, CHMP4C, C1orf74, WDR76, GRIN3A, ENTPD8, IDH1, CRYM, MEGF9, HOOK1, ICA1, AMOT, CAPN14, GOLGA7B, DBI, IGSF9, SNRPN, VNN1, UNC5D, MT1M, FABP5, KLF5, ADGRF4, NUPR2, SKIDA1, ARMC3, SNCG, SNX22, MUC4, ESRRG, RLN1, KDF1, CD47, C1orf210, LGR6, EVPL, BCL2L14, ERICH5, EPHX2, ABCA4, C19orf33, DPYS, TSHZ2, LRRN3, MET, ZNF415, LFNG, RTL8B, ARHGEF16, GALR2, SLC2A12, CREB3L4, ACOT11, PLCH2, SEPSECS, SEMG1, TBL1Y, RTN1, CBLC, CFAP69, B3GALT2, KCNH8, DOP1B, STAT3, TNS4, ENO2, TC2N, INPP5J, EPHX3, CST1, CLDN7, B4GALNT3, FABP3, ARHGAP30, RCBTB1, RAN, CXCL16, CYP4F2, CTSV, UGT1A7, PPDPF, SLC14A1, GGT7, RIMBP2, EXPH5, MUC20, FIBCD1, GBP3, ARHGEF5, IRF6, SLC9A7, CADPS, ENTPD5, SIM2, RECQL4, AOC1, TRIM14, NDUFV2, SLC16A5, SRSF3, PGAP4, ADM2, RBM47, RFPL2, ENPP5, CEMIP, VPS8, C12orf56, ANXA8, UPK1A, DAPP1, RAB3IP, MUC13, ORM2, ST18, GALNT14, FGFR3, GCLC, SIAE, PAH, SIDT1, CDS1, LCN2, CAVIN1, STK39, ALCAM, MAP3K9, SPINT2, MAP7D2, SLC26A5, CDH1, RSPH4A, PATJ, LMO7, HCLS1, HSD17B2, PA2G4, USP54, PLPP6, CNTN3, SLC35A1, COL9A2, SLC35A3, TMEM178A, GZF1, SLC9A9, TOM1L1, UBR7, SLC4A4, PAK6, ZBED8L, FGF12, FNIP2, KRT80, PKIG, RND1, CCDC126, BNIP5, DGKQ, SGMS2, CHGA, CHDH, QPCT, NANOS3, GRIN1, GLB1L3, ABHD2, SLC18A2, MREG, SEMA4B, TXNDC15, TESMIN, SLC25A18, SRM, GGT6, PLEKHB1, NR2E3, DNAJC27, NELL2, COL22A1, PGC, BUB1, MAP1A, GJB1, ANXA2, CDHR1, DTNB, TSTD1, ACADSB, KRT5, VEGFB, DLK2, CLDND2, RGS4, FSD2, DPYSL3, RIPPLY2, MB, ADGRV1, INAVA, TMEM250, KBTBD3, HADH, ENTREP1, SOWAHB, RNASE7, KISS1, TFF3, FAAH2, HES2, ARFGEF3, TMEM238L, RAB30, ACYP1, MDFI, KRT19, ARHGEF9, GTF3C6, PADI2, CIB1, TMEM40, PI3, LMTK3, FOXN1, SDHAF2, PCSK1N, KRTAP13-2, DRC1, SAA1, ST6GAL1, RCOR3, DDC, WTAP, SLITRK6, SPINT1, SERPINB7, TM7SF2, MAP2K6, NBPF1, PEX11A, GSTT2B, LYPD6B, DGCR2, KCNJ6, QDPR, STEAP1, HEY1, FMNL3, PSD4, PRSS16, IL17RE, PIGR, HCAR3, KCNK6, RASSF7, NWD1, LSR, ZNF583, DSG2, CRISP1, FGD2, ANKRD35, HOXB3, C22orf42, LPAR2, CDH26, TMEM53, EDEM2, CDC42BPG, PTPDC1, AGL, TINCR, CIMAP3, ANGPTL4, IRAK1BP1, SLC15A2, SACK1H, TFAP2A, VILL, CTNND2, TLCD1, PLS1, LYPD3, BMAL2, SORL1, BIK, ZNF599, PRSS22, CENPU, MAP7, IQGAP3, WDR7, SPDEF, H3C6, ELMO3, FAM3D, TRPV6, DNAH14, RNF144B, PARP3, TTC9, GNG4, DKK4, SLC6A14, ALDH3A1, PECR, NPPA, CAPS, IFFO2, PIP5K1B, AQP3, PTPN3, COL17A1, RNF128, ZNF250, ATP9A, CPAMD8, AGR3, PTPN6, TSC22D1, GDE1, RAB25, FANCF, MEGF6, SUSD4, WDR49, CCDC34, DYNC1I1, VGF, SH3RF2, SYTL1, PITX1, SNAP25, NAA40, CRISPLD1, FCGBP, FYB2, CLDN8, BTC, RHOD, RASEF, ANKRD22, PDILT, PSCA, TG, PPP1R1B, HOXD10, ABO, STON2, DUSP5, PGBD5, DSP, CFAP91, DEPDC4, PDCD5, STXBP2, DUOX2, PTPRD, LAMB3, MUC5AC, ERMP1, DUOX1, CTXN1, CAVIN3, TCF19, SLC39A6, IL2RB, ERC2, NOMO2, NSUN7, ANKRD18A, TMEM61, KCNQ5, H2BC18, NOS1, ARHGAP8, CUTC, MPHOSPH6, CNNM1, SCG2, SERPINB2, PIK3CB, TTC8, ODAD1, GABRG3, NLRP1, CEACAM6, CD38, C1QL3, STPG1, MLPH, NHSL3, PPL, ABTB3, SLC4A3, AP1S1, CRISP3, KBTBD7, ATP1B3, GNA15, DUOXA1, GALR1, MT1G, PRMT1, EPS8L1, SPINK6, HEPACAM2, TRMT1L, MAB21L3, PLIN1, OAS1, GP2, KCNJ11, RNF213, TRPC1, H2BC26, KLK4, CDKN2A, MAB21L4, CYP3A5, CADM1, APOL4, FOXA3, IL18, CARTPT, AP3B2, MAOA, BSPRY, CACNB4, ZNF585A, RANBP1, CNTNAP2, TFF1, KRT18, GGT1, TMEM121B, BPIFB1, RDH13, SC5D, CXCL6, ZYG11A, HILPDA, OR51E1, SPAG6, ITGA3, DSC2, NOS2, RAB11FIP1, USP6, DNAJC12, GALNT17, NTF4, GRHL3, TUBB2B, WDR72, TTC39A, ERBB2, LMX1B, ANKEF1, TOX, SHANK2, UGT1A6, KRTCAP3, EPB41L4B, MAL2, TMEM220, CGN, SLC30A4, PLGRKT, ANKRD18B, VSTM2L, KRT16, STMN2, LYZ, PRIM2, CALCA, SHTN1, MS4A8, SH3GL2, TRPV4, FGL1, ANO9, ALOX12B, PRR15, PKP2, HJURP, FA2H, PADI3, PLA2G4F, KLHDC9, SPINK1, FBN3, PROM2, CLDN10, ZNF174, SH2D3A, RPS27L, KRT6B, FKBP6, CYP4F8, KLK1, EMILIN2, KLHL42, FAM3B, CERS3, CPNE4, IGFBP3, MYO5C, HPDL, TLCD4, PTER, CEP162, CRYBG2, CFAP100, CELSR2, MAOB, ARK2C, SLC4A11, B4GALNT4, CAV2, PTPRN2, ANXA1, RAB11FIP4, TGM1, ELOVL2, NCEH1, SLC35D3, CRACR2A, BARX2, MSMB, MAPK8IP2, SNPH, TDRKH, TMC5, VAMP8, TMEM92, SEZ6L2, FAM110C
